Gene lists read by software from the paper's tables and supplementary files (Rummagene). Names were converted to human gene symbols, whatever the organism studied; row order is not kept.

Genes (932): PPP2CA DUSP3 YWHAZ MMAB BIRC5 PARP8 PTPRD GRB2 TNRC6B SDK2 AQP4 HSD3B7 VPS25 P2RY6 HDAC1 NPR1 SLC24A5 CHAC2 GNAI2 LSM10 GRB7 NRG1 UBC GNG3 MAOA RPL3 MMP2 BTK FBXL3 USP5 FGF9 GGT1 SUMO2 POLD1 PSME1 RBL2 RSU1 HTR1A ATP6V0A4 LIN7B TYK2 GYS2 IKBKE RAD23A HSPA9 NRG4 MICU3 ORC2 SMARCA2 RFC2 EREG UBE2B MSTN DHCR24 NDC1 TBCD GCG TCF7 MAPK13 CSNK2B PLD1 RAC1 KCNK5 TUBB4A OPN3 CLTB FZD2 FGF23 CRK NNT PSME2 CYP2R1 RBBP8 SLC46A1 GMPR SLC24A1 DLG3 CLTC AQP9 CCNA1 ST3GAL3 KCNK2 RPS27A CSF3 CYP46A1 NCOA1 PPP2R1B CSN1S1 PPP2R2D NT5C1A SEH1L CUL7 ABL1 INHBB SOX2 DYNC1I2 PRSS2 PAK3 TMEM219 PLEC FA2H DUOX1 PSME4 PRKAR1A SDCCAG8 PHF20 TMOD2 SLCO1B1 RBKS UBAP1 FOXO6 HLA-A GRB10 MED15 PLOD1 ACTB NCOR1 IGF1 PIK3C2G CDC25A RTN4R JMY LYN APOBEC3C KLC2 PTPN2 GINS1 REST FMOD HLA-DRB5 DLG4 FAAP24 APOB TRIB3 PCCA USP28 TBXA2R NCBP1 MTF1 FGF4 NOTCH2 CCNT2 P2RY13 MAML1 CTSB SOCS3 SHC2 TBXAS1 FGF2 ARSK SSB HS6ST1 IL6ST H1-5 TBL1X TAF1A MEF2C CYTH2 VPS4A SH3GL1 EEF1AKMT1 SUMO1 NDUFB4 ARID1B CMAS ADAM10 TAS2R5 APP CAMK2D IL2RB CACNG8 SRSF5 ISYNA1 NUDT12 GCK CALM1 CXCL12 GNAS BTNL9 ACOT8 JAK1 UBE2D1 MAPDA MAG HSP90AB1 FGF3 HSD11B1 CENPL AGO1 PFAS GLI2 DAPP1 HHAT ALG9 STAT3 MAPK11 CDC6 CD4 CDC16 ADD1 LEMD3 MGST1 SLC28A3 PCSK9 MUTYH CYP2C9 DDI2 PTPN11 GNG11 CD44 ESR1 TRPM5 TXNIP GNAI1 POLR3H TOLLIP MAPK1 GCKR MCM6 PRIM2 LPCAT1 RPA3 AAAS MAPK10 CPT1A TP53BP2 CSNK1A1 XYLT1 FLNA DPYSL2 HSP90B1 CRIPTO CDC34 COL5A3 H2AZ2 ADH5 PSMA4 MYLIP KIFAP3 AKT3 FGF22 CASP7 CREBBP GPIHBP1 HSD17B4 LIF PIK3CB ANAPC11 DCTD CHKA ITGB5 OR1E2 B3GALT1 NUP50 UGT3A2 SLC22A1 SLC12A1 CYP4F3 ASF1A EIF4B POLRMT SEC23A ADH1A CYP27B1 DIO1 GJB2 FEN1 GALNT16 CR1 SLC5A2 CNOT9 CYGB CAMK1 NELFCD TAX1BP1 LAMTOR5 EFNB3 ATP1B4 RFC3 NR2E1 PICK1 BTRC E2F5 POLR3A IL19 NLRC3 FOLR1 CACNA1F SLC25A32 SERPINE1 GTF3C3 LAMA1 RRAS TRPV4 YAP1 PDE4D BARD1 TMED2 KIF22 RPA2 GOT2 ABCC5 MT1A SLC9A3 TPX2 STAT5A CDK1 TLR2 JAG1 TNFSF14 ANAPC1 ASPG SH3KBP1 RIPK1 H2BC1 AP2M1 RAB27A BMP1 MYH14 USP21 RIMKLB TUBA4A LIG1 CHGA PRKCI CALR SDC3 TUBB2A ERCC2 ORC6 RHEB ATP2B1 THBS1 WASL HLA-DRB3 CDC14A SCN4A TGM5 SLCO4C1 CDK6 ARHGEF1 MID1 CASP1 RIPK3 CBX8 ACSBG2 SOS2 LRAT CBL GTF2H1 MYH10 MYL10 SOS1 RAD21 S1PR5 TJP2 ABCC9 DSP PIK3R2 UPP1 FKBP5 HBA1 TLR1 RBP1 SNX5 IFI35 PRKAB1 FTSJ1 NUP188 RETN MTX2 PLXNA3 RAD23B SLC5A8 KIF26A GNA15 SAMM50 STING1 SH3GL2 RAD51AP1 CSPG4 HMGB1 NUP37 SLC3A2 GRP MAP3K7 BGLAP DIDO1 TUBA1B GTF2F1 NUP160 PHYH LINGO1 XK GHRHR F12 MUC15 TUT4 MAP2K3 DPEP1 NOTCH1 PPP2R5B LRRC7 MCM2 AP1M2 ATP6V0B PDCD6IP GBE1 AP1S3 CAMK2B SYT1 TRAF6 GABRA1 TGFBR1 PPP2R1A HEXB MET AARS2 H3-3B CUL1 BCAN DOT1L GSTZ1 CACNG1 PLAT GLRX5 CD72 BCL9 PPP2CB BRAP NFYB LIAS CYP4F8 NAGS MAX RGP1 BTC CCT2 TLR6 FGFR1 RAE1 HIPK2 MAU2 ARL6 HES1 EFNB2 PEX16 PRKX LOXL2 CYP4F2 PPFIA2 TRADD MAN2A2 TIMP2 NOTCH4 SATB2 IRF7 ETFB FGFR1OP2 OS9 PDX1 ELOVL3 S100A1 STAM2 H2BC11 ALDH5A1 FGF8 CLSPN RAB27B MYL12B ADCY9 RDH11 RFT1 CUL3 EZR KIF4A MAPK12 HTR1B DLX6 GYG1 TPR ALDH6A1 ODAM GPX7 VAMP2 ARHGAP6 PTPN4 PLA2G2F PPP2R5D CD86 TNFRSF10B TLN1 FKBP6 SERP1 IRF3 NPFFR2 SNAPC2 GNB1 MYD88 GNAQ ELOVL1 KCNJ1 TNFRSF8 CHMP2B SULT2B1 VASP FOXO3 AMN ITPR1 ATP5MC1 CKMT1A FADS1 CGB3 H2BC5 PPFIA1 IMPA2 CENPQ LSM3 GIP GP9 RNF31 CCNB1 SNAP91 AGO2 SCN7A RNASE1 MRPS18A CBFB VTN NSF STAT5B MED29 KDM5B PKD2 FABP3 INS POU5F1 ELMO2 NUS1 TGFB1 SLC39A4 REN CA5B CCT4 SDC1 PF4 PARD3 MUC13 MBL2 PELI1 AK6 SLC25A20 IFT80 CREB1 GNB4 SHC1 UROD B4GALT6 PMM1 CYP4B1 PCM1 CACNB3 COL20A1 SLC1A2 ZP1 CYP8B1 CHRNA9 FYN UFL1 DAPK1 FCGR2A MMS19 TRAPPC3 SNRPB SLC35D1 KCNC4 PSMD8 PRXL2B MGAT4A STEAP3 GPAT2 GGCX PPP5C KCNK7 TP73 STXBP1 FGF21 BDNF NRG2 STARD4 RHOA SLC31A1 CSNK2A2 IRF6 PIK3R1 TRMT1 GNB3 EXOC4 PIAS4 FBXW11 KNG1 ACACB UTP18 SKIC8 GLB1L CLDN10 MUC20 PLCE1 FTL NOD1 ATP6V1H CMA1 POLR2I SEMA5A TP53 IL11RA MNAT1 ZSCAN10 PLA1A IFNB1 DCC FGF1 TFR2 PRKACA EXOSC2 PEBP1 LAMC2 XDH MAPKAP1 NFATC3 RBBP5 CLIP1 LSM5 MAML2 PIK3C3 ARRB2 ABHD12 TLR7 FGF17 PARN XRCC3 CHIA RBX1 SLC5A6 SLC25A11 YWHAB PRKACB DLAT BABAM1 CALCB HSPA8 MDM2 HELZ2 CLASP1 AMY2A PROS1 PLAAT1 FGG U2AF2 RRAGD F2RL3 HDAC9 HEMK2 HYAL3 PPP1R15A DLL4 PSMA3 SCT USP13 TSHR MKRN1 SLC39A10 TRPC3 KRAS CYP2A7 CSAD UBA52 CCNK UBE2K ADCY6 RFC5 ACVR2B HLA-B EPHA8 RPS16 BBC3 CAMK2A KAT6A UBE2I ITGAL NFKB2 PRKCA DAPK2 PLA2G5 POLR2F RNF135 ITGAV HSP90AA1 DKK2 USP10 DHRS4 HRAS UACA PSMC6 ANAPC4 ALDH3A2 SLC4A5 P2RX6 TRAPPC6A GNAI3 WDR3 ICAM2 IFNAR2 GNAT1 WWOX TFDP2 BRCA1 DHFR PTPN6 SLC34A1 SERPINF2 FRS3 EXOSC3 GINS4 ERAP1 MTMR4 IFT88 NFYC C1R PCNA CYP1A2 SLC8A1 KLB NEDD4L SYK TLR4 RPL31 SFN GGA2 PRKAB2 GALNT3 PSTPIP1 FDX1 LAMA4 DNM2 GART TRPC6 PIKFYVE TNRC6C LEMD2 STX1A CCL2 ABCA9 PRKAR2A POLR2E GPC5 MTM1 CXCL6 NUP133 MCF2 CPS1 POLE2 H4C8 ORC3 ELOA CASP2 SULT6B1 SLC13A1 CD28 CCNB2 MARK3 SMARCD3 EPB41L3 NRAS RPLP0 HADH BMX ESRP2 SI PIK3CA APOC2 IRS2 TRIM25 TCF7L1 UROS CYP7B1 DLG1 ANGPTL3 LIPA ATP2A3 MMP8 RAB2A RBBP7 LY96 SUPT16H PSMC5 CAV1 NCF2 NUDT3 POLD3 ICAM3 POLR3G RTN3 WNT8A YWHAE MAPK3 FGF5 MAPKAPK2 GPC1 COL4A2 AMBP IRAK2 VWF PRKG2 SOCS6 SRC TNPO1 MARCKS IPO5 KRT14 MS4A2 AREG XRN2 PTGDR IFT27 RB1 RELA CSK ME2 RIOK2 THOC3 BCL2L14 VPS29 ALPI HEBP1 ETNPPL EGFR CTNNB1 HNRNPM WDR1 COL4A4 ABLIM2 RPS6KA2 PRKCQ RCVRN GPAM CDC7 ZP4 ABCB4 CDH9 PIGF SUV39H1 XAB2 RAB18 ELMO1 SLC6A3 RLBP1 GLB1 CARS1 POLD2 MYH9 LAMB1 MAPKAPK5 MEF2A PON3 NRG3 PFKFB1 CSPG5 FARSB GFAP PIPOX TICAM1 PSMC4 ATM PAK1 HSPB1 COL9A3 UBB CHRNB2 NDUFAF5 HSD3B2 FGF20 CD247 EDN1 GLA GAB1 GNB5 PCCB COL23A1 MAP2K7 TOMM70 MGAT5 COL1A1 MDK YWHAG ATP1B3 SLC38A1 ST8SIA4 HGF CITED2 BRD2 PSEN1 SEC11A EP300 THOC1 TXN PTK2 GABPB1 GJB6 PVR ACOT6 PIGH ANAPC5 JADE2 PGR GJA10 BBS7 NTRK1 SMAD4 TIMMDC1 OXCT2 SLC7A9 CHST12 ENO1 PAH MMP9 MLH1 NOP56 PSMD5 STMN1 MICU2 TAF1C
Column: medi-104-e44002-s001.xlsx-Supplementary_table_6-Gene_10

Genes (895): NCK2 TP53 PAK2 MCM2 ARTN PSME1 HRAS EGFR ACSL1 MTMR4 HIPK1 TNNI3 ITGB5 FBXW11 TPR ADCY8 UFD1 PTPN7 LAMB3 PIK3CA PGLYRP1 B4GALT5 EPM2A PRKAG2 CYB5R5 IKBKB KDM3B RALGDS ERAP2 LTF LCT DPYSL4 MET ARHGAP35 TBP UCK2 GTF2H3 ANAPC4 ERCC8 LRRC7 EGF OSBP SYT7 SQSTM1 CAT CDC6 FGF2 COLEC12 MRE11 HSPG2 NOS2 CHRNA7 MOGAT3 PDE5A TCIRG1 SDHB EEF1E1 TRDMT1 AURKA EPB41L1 NFATC3 MCF2 SLITRK5 TRPM6 ACIN1 NUDT5 GSTZ1 KRAS LIG4 ACTN1 RAB11A PTGS2 KCNQ4 GGT6 KCNJ9 TRPC3 RAB3GAP1 CCL2 RPS6KA2 EPHB2 ERBIN FOXP3 SLC25A14 SLC4A7 ACTB ALG6 SEL1L EYA1 HES1 RPS6 NCK1 NUP188 MYO9B CDH6 HCK B4GALT7 TLR3 HDAC1 MAMLD1 PGAM5 CYP8B1 NUP93 PTBP1 HGF CYTH3 BRAF PLK2 RPLP0 PLCG1 METAP2 ITPR2 SMC1A SLC22A4 NSD2 MAPK3 FGF20 RIGI PI4KB IRAG1 SRD5A3 FADD H3-3A GSK3B GRIA2 CAPZA2 PROC SOCS3 DCP2 AGO3 MTMR12 RND1 CSK MAPKAPK5 PLA2G7 BBS4 NCAPG2 TRIM35 SEC61G CHUK PTPN12 ALDOC CCNA2 HDAC7 UBTF ACSL3 KYAT1 GAB1 MEMO1 PRKACG CSPG4 COL4A4 SNX3 PLCB4 C1QB CD80 APC RTRAF NTF4 ADA MAPK8 LCP2 UBR2 SLCO2A1 BCL2L11 CCNG2 CNGA1 INPP1 CASP14 MYB POLR2F EXT1 SLC12A3 MAPT CACNB1 H2BC1 JAG2 POLE4 ATP5F1C FOLR2 PLA2G4D RABGGTB POLE2 P2RY14 PRKCZ KDM4C AP2M1 ABLIM1 FCER1G ATP2A1 AP2B1 S100A9 PTGES3 ORC1 HSD17B6 SLC35A3 TRIP11 CAMK2B GNGT2 LGI2 PSMC1 CBR1 ARSJ TOP2A TNFRSF10D GNB4 XPO1 MCM5 FGFBP1 FCN2 NPPA IL2 CYP2C8 NNMT TAB3 PFDN4 SYT1 B3GAT1 TAT FUT9 PNPLA8 STAG2 ST8SIA1 MAPK1 AKT3 PAN2 FOXD3 FGG CA5A FGF18 FGF4 YWHAE AP2A2 AHRR MT1M HEPH ARID1B LRRC8A ITCH APBB1IP ATF6 TXN PSMD5 KAT2A RLN1 AKR1C1 PIK3R4 PIK3R1 UGP2 NOSTRIN CYP24A1 ABCA6 GMPS BAZ2A LIN28A CHPT1 CDH1 ITGB8 TNFSF9 PLK1 DHX9 CTBP1 ADAMTS14 MGAT2 CHRNA5 PDE1A AVEN GATAD2B GTF2H1 PSME4 SMAD3 VAMP4 CYP26A1 RPS19 PTPN11 GDE1 TNFRSF1A CYP27A1 EXOSC3 CITED4 TUBA3D CHST7 PLG MUC17 MMP3 POLA2 HSPA8 MT1F COL4A2 ANAPC10 ACER3 PPFIA2 CARS2 CYP19A1 CD247 SPRED1 CALM1 ABCB4 ITGA8 PPP2R1A MTERF3 MDM2 ZMAT5 TUBA4A E2F3 CDH3 TBL1XR1 PRKAG3 XRCC6 ATAD2 FBL SPTBN5 NUP37 PRKACB HDLBP ORC4 C1GALT1 PRKD2 FGF5 LONP2 TNRC6A MYH10 POLD1 GNAI2 NPHP3 PMPCA BHLHE41 MAPKAPK2 AOPEP H4C8 KCNJ5 GLP1R CKMT1B NUP160 TAF1C SEC24A APOA4 STAT5B PDHX MCM6 TNFSF10 FGF14 RFC5 MXD4 ACO2 SEMA6D MRPS31 MAP3K7 PIK3R2 ADCYAP1R1 ARPC3 NAPEPLD PPFIA4 CD101 PPOX COL4A3 DEFB104A APOA5 PIWIL1 NECAP1 COL19A1 LEFTY2 PRKAR1B AKT1 SLC10A1 EPOR FOXO1 PCM1 OCLN RNF4 PMS2 TAAR5 DDX41 SUPT16H CDH17 FKBP1A SMC1B RAC1 VAV1 PRKACA HARS2 PRKCB NCF2 AGMO ERCC2 AAAS SLC40A1 ATG12 PDK1 POU4F2 LPAR5 GNG13 CYP4A11 H2BC11 SCD SMAD9 TNIP2 BRAP WNT3A PTGER4 PRKAB2 GNA11 RAD51 DNMT1 PPP1R12B TNKS2 FMOD GLB1L NR4A1 DOCK2 TP53AIP1 SMARCD3 RIPK1 IRAK4 HSP90AB1 FOXO4 SNX5 FBXO6 STARD6 NFKBIA PGM2L1 B4GALT4 KIF2A TPH2 TALDO1 CDK1 NT5C3B RNF135 SERPINE1 H2AZ2 MCM7 DDAH2 GNMT USP33 YES1 PRIM2 COL1A1 DTX2 HMBS PSMB1 MAML1 TRAF6 IL6 MFAP3 ALOX15 TNIP3 RPL3 MPST FRS3 RUNX2 ADSS1 FGFR1 AHCY GLCE CD81 CASP1 PTK2 TRAF2 FGF23 PPP2R5B NOP58 ACSL4 APIP PPP2CA ANAPC11 CRKL NOTCH2 GAD1 SLC6A1 PLA2G5 ACSM6 GZMB ASIC4 IVD IL15 TSC2 ACADL UCHL3 CD14 SGSH GRIN2D RBPJ PTPN6 DLG3 SLC29A3 PLEKHA5 ESCO2 MYL7 SRI CAMK2G DYNC1I2 P2RY4 ARHGEF5 FGA GADL1 NFKB2 STAT1 SNRPE PSMA3 CUL1 PPP2CB TAB2 IFIT3 SETD9 JAK2 CREB1 PDPK1 FYN PLA2G12A ACACA BOC H1-2 YWHAZ GATA4 TAB1 YBX1 PAF1 NR3C1 SAR1B APH1B ITGB1 CENPK MYC SLX1A HBEGF ADCY2 DDX5 PABPN1 CAPZB VRK1 CENPQ STAT3 DPEP3 IL5 PSMA4 CCNB1 POT1 DEFA5 LAMP2 GLS CAMK2D ST3GAL3 WDR18 SMURF2 SPP2 PSMD8 UGGT1 CIT CYP4F3 SUMO2 FSHR AKT2 EREG OMD SDC1 FIP1L1 CRK CTSZ RNF40 MECOM PRL BAAT NAGLU CAMK2A PIN1 CETP SEH1L FLOT1 PPP3R1 GRIA1 KIF3C NPC1 FGF1 PAPSS1 NFIC LAMTOR3 ZC3H11A SLC30A6 STARD7 CRTC1 GSPT1 ORC5 FKBP6 CTSG DIS3 SLC2A12 MBD3 HSD17B3 ALOX5 HPS4 EP300 ITGB3 ADCY1 IL6ST MMP11 DYNLL1 OFD1 PON2 ATP6V1F FGD1 UBE2D1 NRG1 CANX KCNJ16 CCR7 DECR2 MMUT EXOC6 POLA1 IRS2 RXRA WAS HLA-A LMAN1 LAMA3 GJA3 HDAC4 CBX4 NBN MAPK12 SRD5A2 PLCZ1 AMOT PTPN23 ACBD5 ATP9A GH2 BANF1 GPC4 PLCB1 NDUFS7 FGF6 CACNB4 POLR2C KIN LYPLA2 GEMIN2 FLT3LG OSMR CD84 NOP2 CCNK POLR2I WAPL MMP2 L2HGDH GDA CDC14B RFC3 JAK1 WDR48 DNA2 KCNJ4 SMAD4 GNB3 GALNT3 POLD4 TGS1 PPP2R3B PSMC4 UBE2I NRAS HDAC10 LEFTY1 BRIP1 NDUFC1 TEAD3 CBL LPAR2 MYL9 RAP1A ICAM3 CAV1 MSMO1 PEX11B SAMM50 RDH5 MUC16 PSENEN IP6K2 AIP PDE8A CTSA ACTG1 BPI BGN FGF10 CLPS SNAP25 PRKAA1 PLA2G2F MCU KIRREL2 UBC GAB2 MAP2K6 SRC ADCY7 BUB3 NLRC4 WDR33 IL27RA SDC4 AQP11 TAS2R16 DSP RPS27A EXOC5 UTS2 CDC23 CCT6B VDR HLA-DRB1 EFNB1 ATP2B4 ACAT2 ADCY4 NUMB TLE2 EPO GGT1 POLR3K IRS1 MUC20 PHOSPHO1 TLR4 ITPR3 RNF14 ACACB SHC1 RAB3D YKT6 RAB3IP KCNH4 FAS UCKL1 TSLP LIN9 INHBC RPA3 ERLEC1 RDH13 NAPSA CTDP1 PIGX LYRM4 PIK3C3 COMT SOS1 NELFCD HSP90AA1 DNAJB11 KCNK4 GRB2 SYNJ2 MUC5B NOTCH1 UBB ZP3 ANXA2 POLD3 MAPK14 PPCDC VPS37C LMNB1 LAMB1 CDKN1B FN1 MINPP1 CXCL2 TUBB2B HTR1F CLTCL1 LYVE1 POLR2E GNAO1 CD320 WIF1 CDC7 ADRA2A GNAI3 CYP2A6 NUP133 CHMP2A TFAP2A VPS37B SLC25A21 ME1 PCSK6 NAXE LIMK1 GNE IKBKG CEL NRG2 TUBB2A CCNE1 CHP1 GP5 IMMT WEE1 NCOA1 PRKN SLC8A3 DDIT3 VPS4A ATG16L1 NTRK2 MEN1 AKAP9 RAB7A CIAO2B MGAM ASPNAT CSNK2B GNPNAT1 TUBB1 COL7A1 ITGA9 EZH2 FCGR3A RBX1 PAX6 RPL18 ESRP1 BTN3A2 RAE1 SERPINE2 NFKB1 COPS5 GNB1 RHOG KCNMA1 BGLAP POMC DUSP6 TUBA1A SMPD3 HEY2 RRAGD ASB4 SLC17A7 NCBP1 PRKCA MEF2C POLI PSMC6 HSP90B1 RBBP7 PHKG1 ADH4 SEC11C TUBA3E PARD3 POLR3GL GNG3 MTMR8 BTC PIGU COL16A1 UPB1 PSMC5 MIB1 ARHGEF11 CRADD MAML3 NUP50 YWHAB GPC1 DPYD ST3GAL6 SLC16A10 TLL2 PLA2G4A GLB1 PLA2R1 PLEKHG2 IL27 RHOA PLD1 HVCN1 MYH11 GRIK3 APP UBA52 IL22RA1 RPA2 GNGT1 RANBP1 TLR2 XRCC1 GYG1 PTGIS XPO5 HIGD1A DGKH
Column: medi-104-e44002-s001.xlsx-Supplementary_table_6-Gene_11

Genes (877): ADSL CDH7 RAPGEF4 UCHL5 DDX49 PECAM1 USP8 RPL31 SLC6A20 HSD17B3 MYL12B TAF2 ADK UGT2B7 SEC11A NRBP1 GNG11 GPC1 GSR EPS15L1 ATXN7L3 CACNA1C RAPGEF1 IL2RG SCGB3A2 BMX WASF1 UBE2W PPP1R3C RPS6KB1 PSMB5 ARID4B H1-0 WWOX CREM SLC1A3 HADHA SLCO3A1 NT5E KARS1 AGO3 USP10 CPB1 INPP4B KCNJ3 RABGGTA C7 RNGTT PGM2 MYD88 SHPK TFDP2 COL7A1 EIF3L IKBKG SLC16A8 CCT6B PDSS1 CATSPERB RPS6KA6 ASAH1 MUC6 ETFB CTSA CNOT6L PHLPP2 PCM1 NKX2-5 TRAF2 NCEH1 TTLL9 WNT5A CYP4A11 OSBP FLT3LG GRIA3 DUSP7 PSMC4 APEX1 GNA14 GLI2 GTSE1 GUCA1B LAMC2 CDKN1A CSTF1 BAX KCNK18 NIPBL NCOR2 POFUT3 BMI1 GSK3B LCK PHC1 NDST4 PPP2R1A KCNK9 CSGALNACT1 KCNMB1 FES ACTR3 PSME4 NDUFS8 TUBA1C PSMC5 CCT7 ERCC2 EGFR NFYC AGO1 SLC22A5 IFIH1 EEF1A1 NCSTN POLR3G SLC26A1 TMEM132A SEMA7A MVB12A BCHE FOXO6 LATS1 FBXL5 HMGA2 USP2 MCM8 PRDX1 YY1 RPS5 PDPK1 CALR GNB1 CYP3A43 CA13 DKK1 GUCY1B1 NMRK2 REEP5 FGFR1 ADCY9 FABP2 POU5F1 GPC6 TUBB1 MAT2A GRB2 APP ACTA2 APBA1 PDE9A POLR3F KCNK16 GNB4 ERBB4 CPSF1 RPS27A GLB1 XPO1 YWHAE COL4A1 POLR1F MNAT1 AXIN2 MUC16 PIN1 PIK3R3 ACOT8 SLC1A6 ADPRM CYLD XAB2 STAT2 ATF6 AMY1B NANS SLC13A2 PPP6R1 GBE1 PILRA PSMD8 RAE1 CDKN1B B4GALT3 FGF17 DPAGT1 SLC19A1 GINS3 CACNG7 MED1 FGF8 MMP25 GNA13 EP300 MCPH1 GMPR2 MGST3 PPARGC1A PPFIBP2 H2AZ1 TARS1 VTA1 CLIP3 POLD1 GABRA1 SMAD2 CD59 ABCA4 TGIF2 CHST3 ITPR1 E2F1 ST8SIA5 NCBP1 NSD2 TLR3 SSBP1 CARM1 SHC1 SNW1 TNRC6C DLG2 CCT6A CAPZB PSMC1 PTPRC TANK EPPIN UBE2D1 TNRC6A RCOR1 F11R VCL CLTA SCP2 KCNS1 CD14 RPS16 LAMA1 PUS3 APH1A HTR2B ACTB TAF1C FOXO3 IKBKB CALCA MECR CACNG6 NOS1 AGER NFS1 SLC18A2 PSMC6 SPARC RNF41 GCKR KIT PNP ATAD1 TEAD3 USP13 VPS36 SLC36A4 NR3C1 ONECUT1 RAB3A NUP93 TDP2 TP53BP1 ABLIM3 PCSK1 KDM5C SOS1 ARAF DNAJC6 POLR2H TNNT3 POLA2 SGK1 ANO8 LRP5 P2RY11 CACNA1I DNA2 CAV1 PLA2G4F AGO2 SMARCA4 PTGER3 APBB1IP RBBP5 PPP1R15A ATP5MC2 HPGDS P2RY2 NLRP3 MYH10 GK2 MAPK1 ELAVL1 PDHA2 STAB2 IDH3G MAP3K14 POLE4 NT5M POLB HSD17B7 ST3GAL6 HES5 CD3E GDI2 TRPC5 GSS NUP188 COL5A1 AASDHPPT CDON PRKCSH SH3KBP1 ACVR2A POLQ ATP5MG PLA2G4D POLD2 TIAM1 CER1 BBC3 CYP2D6 ATP1B3 ICMT OPLAH NBN NIPA2 DPYSL5 MYO6 PLPP5 NPY NOTCH1 DUSP3 TIRAP CAMK2G AP2S1 AP2A1 PIK3C3 NGF PHB1 PSMA4 MBL2 SATB2 ACKR4 SOS2 LSM1 PTGR1 AQR CTF1 GABRA3 PLOD1 TBP CYP1A1 FDX2 H2BC5 IL10RA KCNJ6 DYNLL1 EHHADH YWHAB MT1H KRT23 HLA-DQA1 SELE SBF1 RXRA TUBA3D OMD JAK1 ACSBG2 KPNB1 HEY2 KDELR3 EFNA2 GNG13 PFN2 ANAPC16 HYKK TAF6 HSPA5 SMAD4 VEGFA RAB11FIP2 PIK3CA SMC1B IL12A TYROBP VARS2 PPP2R5D UBE2D3 LPAR1 SMURF2 PIWIL4 CRK HDAC5 CCT5 NFKB2 FGF3 CP TNFRSF10C SLC39A8 BUB1B GSC BTNL2 AKR1C3 AQP1 RAP1B PSTPIP1 EIF3B MTFMT PLCG1 DGAT2 MIB2 AGO4 PRIM1 UBE2D2 PCSK5 ANAPC5 GHRL DSE TRPV5 FGB GP1BA IRAK1 HBEGF RBL1 PTPN11 MMAA LARS1 F3 ITPR2 TERF1 ARL1 RALBP1 ATP2B3 NOS3 AURKA PPP2CB POU4F1 SUPT16H CHST8 GALNTL5 PRKCH EXOSC1 HGF GAPDH POLR2K RPS6KA5 HSP90AA1 DCPS TRIB3 CCNK TUBA1A SLC5A10 TRAF3 CDK7 TST PRCP PIK3R1 CNOT12 EBI3 RRAGB CLDN17 PSMA3 APOA2 WASL MYH11 SLC27A3 PKLR PLIN2 TAB2 UBA52 VWF NUP88 PRKCD BLK ROR1 OTC FGF6 DYNC1I2 SOCS3 RANGAP1 CNGB1 ITPR3 RPA3 HPX IHH DOK2 EGF LAMA4 CBFB SRC GSTT2 VTN GSPT1 IL6 LMBRD1 ALDH3A2 LOXL4 CLTCL1 ACOX1 B2M ANAPC1 DEFB103A YWHAZ MLYCD LGI4 GTF3A COL12A1 RAC1 PLAAT4 ZNF385A GAL MBD4 MAP2K3 ARSI NUP133 MAOB ABCC9 ATP1B2 MAIP1 PPP5C POLE2 RAD51C CSF3R NRG2 NUP50 MMP9 SLC35D1 MSH2 GP1BB MEFV BGN TMED2 PPIE PRKCZ CBL POLR2I MTMR9 RAB21 BCS1L SFTPD PSMD5 MYH14 ADAMTS17 RFC4 RAD1 HGSNAT GPC3 BCL2L11 PPFIA4 DTX1 DUOX2 FGF23 IKBKE STAT5B NRG4 KAT2B EXOSC8 H3-3A B3GAT1 CDC23 PLEKHG2 CHRNA9 TGFA BAAT MCM4 FGA DUSP5 ADO PARP1 PFKFB3 ANKLE2 PRELP PLA2G5 MAP2K1 ME1 CPSF7 TP63 RAD50 RBBP7 APOA4 BIRC2 PPP1R12A CYP2B6 CCT4 LIN54 WDR3 EED RNF185 ITGA6 CAPZA1 ARHGEF7 XIAP SLC30A5 RIMKLA EPN2 TP53 BRIP1 NDC1 PRPF6 A4GNT ADH1C ROBO1 RPA1 HDAC6 IFNG GABBR2 STAT1 POLR2D POLR2C MYO7A TNRC6B AQP12A AK7 MMP24 RBBP4 RIPK1 CSF2RB SPDL1 CDK1 EPOR GPD2 UBB COL5A3 PRIM2 CDH15 PDPR ACTN4 PIDD1 GOLGA2 EREG KMT2C GZMH MAP2K4 MAP3K1 NUP37 NT5C3A WAPL DLGAP5 SEH1L PRKACG OPRK1 TEAD2 POLR2E RGS4 MSLN CAMK2D WIPI1 EPB41L1 NUP160 TBK1 MYL9 NID1 VAV1 C1QA UFL1 MUC5B PLA2G4A ADAMTS2 FBLIM1 PDZD11 FGF5 FGF18 MCOLN3 SLC30A2 RIC1 CHD4 STXBP1 TNF SCTR PRKAR2A SRP54 PPP2R1B IRAK3 UBA6 IFIT2 MRM1 HDAC7 PRKAR1A P2RX1 AP1B1 TBC1D17 NEURL1 FURIN ACD ABCA10 REV1 AKT1 LIMS2 SERPINB2 CUL1 MCM5 YWHAG MKNK1 MOCOS KL SLC18A1 CDK6 LRIG1 CRYAB CYSLTR1 DGKA RAD23B HRAS TUBB2A ST8SIA4 BTC ELOB PPFIA1 BIRC5 UBE2I HOMER2 NDOR1 SLC1A4 LDHB CC2D2A ARL2 ATP2A3 SMARCD2 TLL1 CACNA1E KITLG PRKCA ADCY2 SDC4 DEFA4 THUMPD1 NTRK1 MCOLN1 TRIM14 TUBB2B COL17A1 PINK1 ITGA2B GRIN2D MTMR2 GNB5 RBPJ CREB1 SLC6A15 GPHB5 PRKAB2 CAST APOA1 DLG4 MEF2C DHRS3 JAK3 PRELID3A ATP2B1 PCNA HTR1D EXOC4 PPARD HEXA TREX1 FZD4 FGFBP2 STAT3 ITPKB ACIN1 BANF1 PPP2CA UBE2B ADCY5 FGF2 SYNJ1 RBX1 PSPN IMPDH2 KIF3B FBXW11 UBE3C SCD GRIP1 NSF DLST NNMT GNGT2 AAAS INO80 MBOAT2 ARCN1 MECP2 GTF2H3 NPPA CD70 NDUFB3 SLC2A5 TBL1X GLP1R DERL2 FGF22 PSEN2 PTPN6 POLR2F FGF20 SPTLC1 RPRD1B H2BC1 NKIRAS2 NOTCH3 ALAD KHDRBS2 SPTAN1 TUBG2 CSH1 RAF1 PTPN14 MRPL18 RPTOR MCCC2 KRAS CALM1 SH2B3 LAMTOR2 IFT52 TIMM9 CYP1B1 XRCC1 PPP2R5A ARF1 MYF6 SLC35D2 RAC2 ITGB5 SCN1A CYCS PTPRF CD80 RPA2 HJURP NDE1 ACTN2 ATP6V1E1 JAK2 PI4K2A PCYT2 ATP6V0E1 AKT2 H3-3B PGM2L1 ACTN1 PLK1 CASP3 NECAP1 ROCK2 CDC6 MUC3A SMARCB1 CYP4A22 GTF2H1 PAK1 FGD1 NFKB1 PSMB1 PIGA UBC PLA2G2F SYN2 PSME1 TLR7 SFN SLC6A11 NCOA2 ADCY7 GOT2 LYN
Column: medi-104-e44002-s001.xlsx-Supplementary_table_6-Gene_12

Genes (849): RENBP DRAP1 LMAN2L PIAS2 POLR2I HYAL3 BPIFB2 CTNNA1 SHH KIF22 KDELR3 DSG2 CCT4 MFNG RNF8 STRA6 PISD PSMA3 ABCC8 HSP90AA1 CDC25C COL1A2 AMFR GFRA4 PRKDC RAB10 SLC26A2 CACNG2 FBXW2 GPR119 B4GALT6 DCC SUCLA2 SLC36A1 ERCC2 ARSH AFMID MYLIP CUL3 PML TUBB6 HELZ2 EPN2 GNGT2 CENPI KCNJ15 HSPH1 KHSRP PTPN6 MYL12B ALPI STXBP2 EPGN CPSF4 SUMO1 RAB5C NUAK1 FGF2 ANAPC10 STAT5A IL5 FGF1 TLR9 TNRC6C ESR1 GK NELFCD DEFB104B FKBP1A KRT37 B3GAT2 FGFR4 NUP98 VPS37B UBR2 DUSP6 FGG ADAM20 APEX1 POLR2F COL9A1 CRIPTO OVGP1 SLC39A5 PGM2 CAMK2G XRCC1 DLD TRIB3 SFTPA2 XBP1 HSD17B12 SNRPF NCOA2 PLD2 CTRC CYP2W1 GLUD2 KCNK6 STAB1 CTSV SLC35B3 PNLIP SOD2 POLR2C CDK1 TNFSF14 TAB1 ALDH8A1 DPH5 MMP15 NECTIN2 GSS CREB1 S100B DOCK3 VAV1 EREG CEACAM5 TAF1B ARAF LIN7A HSPG2 H2AC6 ICAM1 TUBA3E SLC18A2 PLAAT2 RIPK3 PRKCB TUBA3D C1S TF IL12B TCF7 PIP5K1C SLC22A12 ALDH1A1 NCAPH2 ALDH3B1 PARN USP4 EFNB2 SHC1 SHMT1 GABRG2 OR11H1 STX4 RGP1 GTF3C2 KAT2B SLC6A18 NARS1 BCAR1 PPP2R5E LY96 PPIA DLG3 CPLX1 KLB OTUD7B DCP2 CCNB1 RAPGEF3 ITGB1 MTMR1 NPHP4 ADAMTS18 CDC25A NCAPD3 PLCB2 SNAP23 ALOX5 TGFBR2 ATP6V1A GTF3C4 STAM KMT2C LCK SPTB JAG1 CHMP2B ITPR1 PPP1R3C LIN9 MYH10 SLC35D2 CACNA1D PRDX6 SUDS3 P3H2 SLC24A1 MGAT3 DERL3 COL16A1 INPP5E TOLLIP CACNG8 MAPK14 ASH2L PLCH1 FZD5 TOMM22 EXOSC8 HSD17B3 DBT MYD88 EP300 SQLE GRB2 RANGAP1 KCNC1 CSNK2A1 AGRN TRIM25 RNF19A PAFAH1B3 PPP3CC NGEF MMADHC TNNI2 CASR CYP27A1 ADPRS ACADM ITPR3 POLR2E IL20 GUK1 TRAF1 PPP2CA CBL SLC7A10 GTF2H3 AP2A1 GABPB1 IDUA ATP11B LPIN2 PMEPA1 PSMC1 CAV1 GCLM PARP6 APP PRKCG DNA2 RAC1 PIK3R2 FGF18 PLA2R1 STAT5B MAPKAPK2 PANK1 CAMKK2 CCAR1 DUSP16 P2RX3 CNGA4 TUBA1B COL4A5 PSMD5 HDAC7 CCNA1 MBTPS1 CCNT1 PPP2R1B DOLK DLL1 SRI POLR3D MCM10 KIDINS220 BARD1 GRK7 ABCA1 DEFA6 HLA-DRA BMP2 UBC XIAP KAT2A RPL31 CPAP GPC4 PTPN12 GNG13 TFRC PEX14 CEACAM1 PSMA4 GPRIN1 ROCK1 UBE2D3 TBC1D13 VRK1 IFNB1 DVL1 CBX5 TFAP2B IRAK3 EXOC8 UBE2V1 PSME4 VAMP8 CERT1 MAPK1 LAMB1 RDH8 PIK3R1 TRADD FGF17 ERBB2 PSMC4 MAVS FGF8 AKT1S1 PDP1 ATXN3 KPNA3 PIK3R5 ANAPC5 PHC3 NARS2 CDC42 TFDP2 NFYC TFDP1 RELA RPL3 HPN ATP5F1A RPL26L1 DNMT3B SV2C FOXO1 GRIA4 NT5C TPGS2 NODAL BRPF3 RAD50 HPGD SLC25A10 PHC1 ZDHHC21 PRKACA ADD3 ZNF385A CTNS CYP1A2 RASGRF2 POLR2D HSD17B10 SERPING1 LAMA5 MYF5 FGF20 ARSB ORC6 VAV3 PECR DYNLL1 TGFA DMC1 SERPINC1 COL1A1 SDCCAG8 FRS3 PDGFB POLR1F LAMTOR3 EPHA4 CCND1 GNG4 ATP2A3 MMP9 NRG3 RASGRF1 UCN TPX2 BABAM2 COL11A1 SIGLEC1 PDHA1 MLN DNAL4 SOS2 SNAP25 EXOSC1 SOCS1 WDR18 C2 UGP2 FEN1 IL20RA MUC6 SQSTM1 AIFM2 INTS6 OSBPL9 H2BC5 CLTB PLCH2 PDIA3 KCNMB3 TOMM70 MAML1 SH2B1 MAPK3 UBE2R2 PAK2 CDKN2C OPN3 CDKN2A ALB TUBB2A GAA PIAS4 CLCN4 POLD4 SLC46A1 NDRG1 BAMBI PLA2G4D FGF5 ARRB1 ABCB11 ORC1 SLC44A2 ZW10 USP33 NOTCH1 STARD3 NCAN USP9X CALM1 GCK SUGT1 ACADVL KDM4B PLA2G4F KLF4 NCBP2 SPARC NFATC3 MPG ECH1 RAD21 MAPKAP1 SLC4A4 P2RY13 ACE UGT2A1 DDX6 NDE1 GNAQ TP53BP2 SIRT1 PSMC6 ATP5PD CD9 IRF7 AKR1A1 RIN3 PPFIA2 STK11 MTMR10 PLEKHA4 SPDL1 HYAL2 CHPF2 PEBP1 MAPK10 PSMA6 NPC2 RAP1A MUC1 SYK PCNA NRAS RPA3 EHMT1 CSTF2 AEBP2 CDK5 VCP ADCY3 CCR6 POLD2 DCK UBE2I CYP3A4 UBE2J2 HSP90AB1 EDEM1 PDK3 PSMB1 TLN1 PRKCQ EEF1A1 ADCY6 PLK1 IL1RAPL1 FUT1 WNT6 UBN1 NUP37 KIFAP3 PCK1 IL11RA PDCD1LG2 DLG2 MAP2K7 TUBB2B AGK YWHAB KCNJ2 SLC6A2 CLASP1 SLC45A3 FXYD3 AAAS IFIH1 PLA2G4A POLA1 PIAS1 PIK3R3 MGAT4B TP53 PTGDS TSPAN7 GPI PSEN2 OPN1MW NFIB GRM1 TNFRSF11A CYP2F1 BTC ORAI2 NEDD4 NRXN3 HMGB1 TTR GGT5 NLRP4 FANCI SLC22A13 ARHGEF10 S1PR3 MAP3K1 NFYB LEMD3 MYH11 GTF2H1 CFL1 CNTRL FZD3 NSD2 GALNT12 CASP7 CAMK2A CPNE3 PUM2 ATP6V1G1 NEU2 POLD1 TAF11 ABCC9 GPAM RBBP7 ALAS2 LDLRAP1 UBA52 ZDHHC8 PDPK1 NRGN FGF4 DNM3 H1-4 CTBP2 KLF5 ANAPC15 CASP9 ST3GAL6 CCNH SEL1L HBB PLA2G1B AKT1 BCL2 WNT11 CHRNA7 ADCY7 PALS1 PAK1 AKR1C1 PYCARD PABPC1 GSK3B SCN1B GATA1 PSME1 GALNT7 CCT5 SEH1L TBK1 CGB5 PLCG1 MCM6 CDO1 HBEGF DCTN6 CPT1B GPKOW PFAS STING1 BLOC1S6 RFC5 MYH9 GP1BB GABARAPL2 ABCC3 GAB2 DRD4 HNRNPM CDK2 NRF1 PPP2R5A UBTF TNRC6A IFNA21 HLA-DRB5 CHST5 ASNS ELOB AP1G1 TPR RAE1 SEC23A DAGLA TPI1 NUDT9 TYK2 SPRED2 CLTRN APRT NDUFC1 SBF1 DGCR8 SH2D2A APOC3 SOS1 MTA2 MAEL TCP1 H4C8 FN1 POLR2K HIF1A ANGPT1 EGF ACTB IQGAP1 C9 APH1A HSPA8 AQP1 WNT4 TIMM21 FGB HIPK2 ABCA5 CCL25 BMX ENAH TAAR2 SDCBP SDC2 THG1L PPP2R2A PSMC5 CTSZ POLD3 COL4A4 S100A10 PMM1 VCAN INPP5J STOML2 VPS37D LAMTOR1 PAF1 PSMB5 PPARD ITGB4 RPS6KA5 GNB4 NFKBIA RPS16 GUSB CCDC59 RTEL1 PAK3 NUP160 FDX2 MUC7 E2F7 PINK1 CLDN8 AP2S1 PTS CERS4 IFNA6 CD4 PRSS3 RUNX2 HEXA ADAM17 ADCY1 TRIM2 TAX1BP1 PIK3CA DYNC1I2 MRPL4 EDC3 SDC4 UBB AGO3 HOMER2 RPS27A YAP1 NUP93 ITGB6 NFATC1 FGF9 KCNQ2 RARS1 KIF2A CARM1 KCNK3 AKR1C4 NFKBIB UST SLC27A2 NUP88 DIABLO MAML2 HES1 TRMT112 MAPK8 MNAT1 FBXW11 NKX2-5 RPE FKBP5 DDOST YY1 GNB1 SLC30A7 RNF43 COX6A1 CHST9 RPS19 SH3KBP1 PARL LOX CHEK2 TAB3 AKT2 PTGDR2 RCHY1 PTPN13 KRAS CD14 MCCC1 SAMHD1 MAD2L1 PCOLCE ADAM22 PARD6A NR5A2 CCT7 USP45 LBR JAK1 ROCK2 RAB9B UTP6 TMED2 ANAPC1 TUBA1C SEC61A2 RAB3A PARP2 SOX4 NAPA MT1A CUL1 FGF16 H2BC11 PCM1 HLCS LIN7B TNFAIP3 MAPK7 LIG1 TERF2 H2AZ1 ILK PRKAR1A KL PSMD8 CLDN18 NDC1 PNMT GNGT1 FCGR1A SDC3 ARF1 ALG14 NDUFA8 RBX1 DPP4 LPAR2 PIGO ANK2 CCT8 HRAS TUBB1 SELENOS NUP188 EXOSC4 ELOVL2 GNG11 EIF4H MCM4 FABP1 IDI1 TUBB4A HEY2 RPA2 ACTR3 STK24 TICAM1 POU2F1 ARHGEF7 CYP3A5
Column: medi-104-e44002-s001.xlsx-Supplementary_table_6-Gene_13

Genes (798): TRIO F10 NT5C1B TRPM4 SOCS1 TUBB2B LHB ADSS1 PREX2 EBP LIN7B CNOT6 FGF7 FRS3 GNAS PPA2 POLR2D GRIA4 KIF9 AKT3 LPCAT1 SLC30A8 ACSL1 CLTA DKC1 IDO2 H4C8 KDM6B NUP98 CLASP1 NCOA1 KLC3 TJP1 PVR RAP1A TRIM3 ARHGEF18 ITGB4 NOS2 NUP50 PRKCQ AKR7A3 POLR1C CDK5R1 MYH11 ST3GAL5 SMPD3 SRI SP3 UBIAD1 NFYB MED25 BCAN DUSP10 AP2A2 CSPG5 RAD51C ADCY4 H2BC11 LIPC BRCA2 PPFIA3 ATP1B3 GNAI3 S100A12 ARNT LAMA1 FLT3LG WNT11 GGT1 CLDN15 CSNK2A1 CRTC1 ACACA APOB CPSF1 UBE2S UBE2B HIPK2 FGA PARP2 POLR2F GRIN3B NLRP3 STAT1 DARS1 EP400 DLL4 EXO1 SHC1 SYVN1 ATG16L1 RAB11A ARRB1 S100A8 PSMD8 RPA2 GJA1 TLE2 PRIM1 CMC2 MYH8 TNRC6B POLD2 TRAM1 CCNC PPP2R5D ATP6V1H EP300 FGF9 KRAS STEAP3 PIGL BUB3 NR5A1 NHLRC1 AIP TNRC6C SLC2A6 MDM2 RPS6KA1 ST3GAL4 GSK3B CASP8 CSNK2A2 PSME1 TIPIN PTPRD TRNT1 SMAD3 PDPK1 GLO1 AMHR2 NCK1 WDR77 FRAT1 CD80 FABP6 POLD4 TWNK POLR2E CAV2 CP LIG1 RB1 CYP11A1 AKT1 AK5 GOSR2 TRAF6 ARSA ITGB5 POLR2I CTDNEP1 NR4A3 TAP1 RBFOX2 FGF17 GRIN2D IRF7 AMN GRM2 NUP107 HSPH1 PAG1 NUP133 KLKB1 RBP4 PLA2G4F ITPA ACOT2 RHOB CNOT8 SDHA SDK2 CAT ATP5ME OS9 FGFR1 ADAM30 EIF3A LMF2 CAPZB CRABP1 SFN LIN54 LMNA COL9A3 KLK2 ADCY7 ITGA1 TRIM25 CHAC1 GRIK4 TNFRSF10A RIPK2 MT1M FADD LTB4R MTMR3 ACTN2 HNRNPA2B1 PRLH GABRA1 RAN H2AZ2 PIK3R1 CDC42 SNRNP40 TPMT GNS PSMC6 PRKACB UBA1 SLC8A2 KLRD1 CLDN12 SLC39A6 P2RY4 DLG4 CSK PSMC4 CGB5 PSMB5 CBX2 VCL MUTYH GFUS SLC35B2 LRP2 TNFRSF13C ZNF385A SOST SALL4 PKD2 TNFAIP3 CD47 SPAG9 DDB2 HRAS COL17A1 ORC1 MMP7 PPP2R1A MON1B CDC23 PRKACG BARD1 YAP1 STIM1 RFC5 AS3MT MAPK1 SUMO1 FGF1 DLG2 NTF3 USP15 H2BC5 PSMA3 CDKN1B SLC18A2 HSPA9 JARID2 PYCR1 TBCA HEY1 MYSM1 KIF3B DYNLL1 UCHL5 POLR2H MCM4 CAMK2B LUZP4 SNW1 NOP56 ENO2 ESR1 ADAM10 GNPNAT1 RBX1 MTA3 KCNA5 FKBP1A STAT3 FH HSP90AA1 ST3GAL3 CUL3 GPC3 NR5A2 NCOA2 ARHGEF6 CDK2 SKIC3 PRKCD TUBAL3 GRHPR PSMC5 MAP2K7 PCNA MUC21 ERBB2 PEBP1 ARHGEF10 TAAR6 GAB1 POLR2K PPP2R5C RPS6KA2 TFRC HEY2 CD247 DEFB1 PPFIA4 CD4 PCF11 PPIE AP1S3 OSMR RDH10 THBS1 GNB5 GNG11 GAA PSME4 AGTPBP1 PI4K2A FGF5 SIRT1 GNGT1 PARP9 BUD23 PLK1 CSGALNACT2 IKBKE CHRNG BDP1 EPHA6 MCF2 ANAPC10 SLC30A6 PSMC1 RPA1 ANO8 MPL H3-3B ITGB6 SLC38A2 RNF8 PRKD3 ERBB4 NUP188 GTF2F1 EPHB6 AFDN STX5 PRKAR2A ADAMTS2 HAUS4 GPC2 NTRK1 MVB12A IL24 AKR1C3 MTF2 FAM13B ARPC1B NDST1 PGM1 ALOX12 AHCY RAPGEF1 NOTCH1 NFKB1 GPS2 ID1 NEURL1B TH GK3 NR3C1 PTGS2 EXOSC9 MET IFT80 JAK2 VCAN AP2B1 MIB1 STX1A DGKB GUCY1A2 SORBS3 MAPK9 NUP88 AGO1 MRI1 FGF19 ISL1 SEH1L ALDH3B1 LYN SEC11C RAD50 TP53 GRB2 ITPR3 MYL12B TIMMDC1 STK24 STAM2 CAMK4 PDHB WWC1 CYP8B1 UBE2E1 RPS27A ATP6V1C2 CDK5 NRAS OSBP DDHD2 IFNA8 PDSS2 RAG1 SOX9 ST6GALNAC1 KMT5B EEF2 PSME2 LIMS1 BDKRB1 ERCC2 CCNE2 COL5A1 ATP6V1B1 ST8SIA3 VRK2 PARP14 NUP93 CHD9 PLAUR MTERF3 CHM FABP3 AQR CYP3A4 KIF2A PNPLA8 LGI3 GTF2H3 TFAP2E SEMA3E TBC1D2 UNC5B SC5D GUSB RAB1B ELL XAB2 LIN9 PIK3CB GRK2 RBBP8 TUBA3E OSBPL3 ATP5MC3 NCAM1 POLR2C IFNA5 NUP37 KAT2A TRPC1 CHMP7 PREB RAB9A CGA PSMB1 ANAPC16 SDHC SRC SUN2 CKAP4 PPP2R5E MTM1 PAK2 THUMPD1 GNAL GNB3 EIF4E SLC39A14 PSMA6 PRKAB1 B3GAT2 TAB1 REEP2 FABP7 TCP1 CFHR3 TBP LY96 PHYH PIK3R2 CALM1 MIS18BP1 SCN2B CFP NDE1 PLCG1 MMP2 RASGRP1 F13A1 RIPK1 CYP2A13 WNT8A AFP XRCC6 GPAT3 ZNF473 PAK1 EXOSC4 IL31RA DNM2 ABCG1 C1QB WIPF1 POLK PIGG PSMA4 KIFAP3 AMACR GRIA1 PPP2R5B THADA ZMYM2 ADCYAP1R1 ACACB ENPP3 PMAIP1 ACADVL CBL ANKH G6PC1 TUBB1 FOXH1 MRE11 YY1 PKN1 PLXNA4 TREX1 MAML3 RPS19 TIA1 SEMA6A CACNG1 EPC1 RNF4 PLAAT3 EFEMP1 PCSK5 E2F4 SNAP23 HCN2 LUM CPLX1 PTPRJ LPIN3 CHUK PLA2G10 TAB3 PIK3CA EXOC6 NAPA APOA1 NEU2 FBXW11 VAV3 UBE2D1 KIF22 VIPR1 DEFB103B TCN2 ORC6 RAB5C MTHFR S1PR2 BBS5 MYLK FZD6 ACTB SLC27A1 RFC3 PICALM ARSD TREM1 CITED2 MAPK3 NFKB2 PLA2G1B RPS6KA5 B4GALT1 SMDT1 PEX19 SOS1 TUBA4A POLR3F FGF6 BMAL1 KCNK7 SLC22A1 TUBB4A FUT2 TEAD1 THBD TLR3 MYO9A CD8B EIF3D TCF7L2 E2F5 TLE1 CGB8 MAP2K2 HAS2 COLEC11 DHODH RIT1 APOE FGF23 PDYN GNLY ADAMTS10 PLCD4 ACD LSM2 BTK GCG CDH1 FGF2 ELK1 MRPL32 SLC16A3 MOV10 RFC1 RFC2 GAD2 COLEC10 DERL2 BANP PPP2R1B RPL18A RAE1 CTCF CDK8 HGF RPA3 POLR1G UCP1 VDAC3 ITPR2 UBA6 TULP3 IKBKG MAPKAPK2 YARS1 AP2M1 GNAT3 GCKR SIN3A FYN EMD RHOA SDC2 AKT2 HEXA POLE4 ROCK2 PRKAA2 PPT1 BTBD1 HLA-DRB5 MAPK14 AVEN UGT2B15 NUP160 KRT32 MPI GALNT12 PRKACA PPP3CB CYP46A1 RFNG SLC7A10 GOPC AKR1D1 RELA HSP90B1 TSTD1 RNMT WLS MICU2 RFC4 VAV1 PSMD5 RORA NPFFR2 RAB34 ACTR5 BMP1 NCAN COL7A1 PPIA PPP1R1B THBS4 UBE2V1 PTPN11 NEUROD1 GAB2 BHMT2 ITPR1 HDAC1 TUBB2A PLCB3 CCL21 RAB3GAP2 HGS HSPA2 DPEP2 CTNNB1 POLR2B ZFAND6 GNG4 RASGRP2 TFAP2D GAR1 ICAM1 SLC22A17 LAMB3 SLC2A2 CASP9 CDA COL1A1 CACNA2D4 ARFGAP1 MAN1B1 RGSL1 ERLEC1 EDA2R SCP2 MAP3K1 PTPN1 RAC2 AHCYL1 CCNK VPS37B AP1B1 PRPS1L1 NDUFAF4 SLC12A1 H3-3A CENPT DCP2 UBC PTGES3 SLC22A6 GNAT1 PRKAB2 CPA3 ORC3 AUH UBE2I CD86 BET1 GNG3 CHEK2 EIF4A3 POLR3A ABL1 EGFR PRKG1 SPRY2 AHR GNB2 MUC1 PDGFB LIPF CAMK2A GCK UROS GTF3C3 TBL1X UBB MUCL1 SLC23A2 BIRC2 INPP5B BABAM1
Column: medi-104-e44002-s001.xlsx-Supplementary_table_6-Gene_14

Paper: PMC12384828 (part 4 of 21)
